Paper: PMC5641394
Gene lists read by software from the paper's tables and supplementary files (Rummagene). Names were converted to human gene symbols, whatever the organism studied; row order is not kept.

Column: Table_1.XLSX-Normalized_data-Fold_change_1_5
Caption: Click here for additional data file
Genes (603): A2M, AAK1, ABCB6, ABCG2, ABHD4, ABRAXAS1, ACBD7, ADAP1, ADD3, ADRB2, AFF3, AGR2, AHNAK, AIRE, AKAP12, AKAP9, AKR1A1, AKR1C2, ALAS1, ALDH1A1, ALDH5A1, ALPP, AMD1, ANKRD13D, ANKRD20A1, ANKRD36, ANKRD36B, ANXA11, AP3B2, ARF4, ARFGAP3, ARHGAP11B, ARHGAP33, ARID4B, ARL16, ARMCX3, ASB9, ASRGL1, ATF3, ATF4, ATG10, ATG4A, ATOSB, ATP1B1, ATP8B2, B4GALNT1, BAMBI, BARD1, BBX, BCAR3, BCL3, BHLHE41, BIRC3, BLZF1, BMF, BMP2, CALD1, CALU, CATSPER2, CCBE1, CCDC125, CCDC74A, CCDC74B, CCNP, CD68, CDH12, CDH15, CDK10, CDK11A, CDKL3, CDKN1A, CDKN1B, CDS1, CEBPD, CEMIP, CEMIP2, CENPE, CENPM, CEP152, CERT1, CES2, CFAP74, CFD, CFLAR, CGA, CHGB, CHPF, CHRNA5, CITED4, CLK3, CMKLR2, CNTFR, COCH, COLEC12, COPG1, COPS2, CRACR2B, CRCP, CREB1, CREB3L2, CRYM, CSAG2, CSF2RA, CSK, CTSB, CX3CL1, CXCL13, CYB5B, CYB5R1, CYP1A1, CYP1A2, CYP1B1, CYP2C8, DAD1, DAPL1, DBT, DCPS, DDC, DDIT4, DDIT4L, DDX17, DDX51, DEGS1, DENR, DEPTOR, DFFA, DHFR, DHFR2, DHRS2, DHX36, DMC1, DNAJB11, DNAJB9, DNAJC12, DNM1L, DPM3, DPYD, DSC2, DSEL, DTWD2, DUSP1, DUSP10, DUSP19, DUSP4, DUSP6, DYNLRB2, DYNLT2B, ECEL1, EDC3, EDEM1, EDN1, EFEMP1, EGLN1, EGR1, EID2B, EIF2AK3, EIF5, ELF3, ELF5, ELMOD1, EMC3, EPAS1, EPHX1, ERAP2, ERGIC1, ETV5, EXO5, EXOC4, EZH2, FABP7, FAM111B, FANCA, FAR2, FBXW7, FCAR, FERMT3, FGFR3, FGL1, FKBP14, FKBP5, FLNB, FMC1, FOSB, FOXA3, FOXN4, FOXO3, FOXRED2, FSD1L, FST, FUT6, GABARAPL1, GABPB2, GAD1, GADD45B, GALM, GCHFR, GCLM, GCNT3, GDF15, GDPD1, GJA1, GK5, GLDN, GLIPR2, GLRX, GMCL1, GMPPA, GNL3L, GOLT1A, GOLT1B, GPHN, GPR3, GPX2, GRIN3A, GRIPAP1, GRTP1, GSDMD, GSR, GSTM1, GTF2I, H2BC12, H2BC21, H4C5, HACD3, HACD4, HAUS2, HECTD2, HGD, HMOX1, HNRNPU, HOMER2, HOOK1, HOXA6, HPGD, HSD17B7, HSPA13, HSPA5, HTATIP2, HYOU1, IBTK, ICA1, ICA1L, IER5L, IFT20, IL17RB, IL17RD, IL18, ISG20, ITPRIPL2, IVD, KAZALD1, KCNH6, KCNMA1, KDELR3, KIAA0513, KIF14, KLF2, KLF4, KLHL28, KLK1, KLK11, KLK2, KLK4, KMT2E, KPNA6, KRT19, L2HGDH, LEF1, LEP, LILRB1, LIMK2, LIMS1, LMOD3, LONP2, LPGAT1, LRRC26, LRRCC1, LRRFIP1, LXN, LYSMD3, MACROH2A2, MAFB, MAFF, MAGT1, MANEAL, MAOA, MAP1B, MAPRE3, MB, MBD4, MBOAT2, MCFD2, MCM4, MCM7, MCM8, MDK, ME1, METTL21A, MGST1, MIGA1, MINDY1, MINDY4, MSL3, MT1F, MT1H, MUC13, MVD, MYO3B, MYOF, N4BP2, NAP1L3, NBPF1, NBPF10, NBPF11, NBPF20, NBPF8, NET1, NEU1, NFAT5, NFATC2IP, NFIC, NFKBIA, NFKBIZ, NLGN1, NLRP8, NME5, NME7, NOMO1, NOP56, NQO1, NR2F1, NR4A2, NRN1, NUBPL, NUCB2, NUCKS1, OAT, OCIAD1, OPA3, OSBPL10, OSBPL1A, OSGIN1, OSTC, OTX1, PAK2, PANX2, PAPSS1, PARM1, PARP14, PARP9, PCLAF, PCYOX1, PDE4B, PDE4C, PDE4D, PDGFRL, PDK4, PDLIM5, PDPK1, PDPR, PEG10, PGM3, PHAX, PHF1, PHKA2, PHLDA1, PIM3, PIP4K2B, PIR, PITPNM1, PKIB, PLA2G2D, PLCB4, PLEKHB2, PLIN4, PLIN5, PLPP1, PMEPA1, PNPT1, PPA2, PPFIBP1, PPIB, PPP1R1B, PPP1R9A, PPP2R2C, PPP3CA, PRAG1, PRDX1, PRKDC, PRPF40A, PRR15L, PRR16, PRRT2, PRSS3, PSMA3, PTGER4, PTGR2, PTGS2, PTP4A1, PTP4A2, PTPRB, PXMP4, QPCT, QRFPR, RAB3B, RAB3C, RABAC1, RAC1, RAD51, RASIP1, RASSF6, RBFOX2, RBM3, RBMY1A1, RBMY1J, REG4, RFTN1, RHBDL2, RHOBTB3, RIMS3, RIPOR1, RIPPLY3, RND3, RNF145, RNF213, RNFT2, RO60, RPL13, RPL36AL, RPP25, RPS27L, RPS29, RTN4, RYBP, S100P, SAMD11, SAT1, SCARA5, SCGB1D2, SDCBP, SDSL, SEC11C, SEC24D, SEC61B, SEC61G, SELENOK, SEMA3E, SERHL2, SERP1, SERPINI1, SESN2, SESTD1, SF3B1, SH3BP4, SHROOM4, SIK1, SLC12A2, SLC22A3, SLC25A20, SLC25A51, SLC26A3, SLC27A2, SLC2A6, SLC30A1, SLC35E1, SLC38A2, SLC3A2, SLC71A2, SLTM, SMAD9, SMARCA1, SMARCC2, SMC4, SMN1, SMPDL3A, SNCA, SNRPD3, SNTB2, SNX25, SOCS2, SORD, SPATA13, SPC24, SPN, SPOCD1, SPOCK2, SPRY4, SPTLC1, SRP54, SRPRB, SRXN1, SSH1, SSR1, SSR2, SSR3, SSTR2, ST3GAL1, ST7, STEAP1, STEAP2, STK39, STRIP2, STT3A, STX3, SULT1A1, SYAP1, SYK, SYVN1, TACSTD2, TARP, TCEAL8, TCF4, TDP1, TENT4B, TENT5A, TENT5C, TESC, TGFA, TICAM2, TIPARP, TIPRL, TM7SF3, TMED6, TMED9, TMEFF2, TMEM106A, TMEM125, TMEM131L, TMEM17, TMEM184A, TMEM198, TMEM208, TMEM214, TMEM45A, TMEM97, TMPO, TMPRSS2, TMT1A, TMX3, TNC, TNFSF15, TNPO1, TNS3, TOP3A, TRIM13, TSPYL2, TTC6, TUBA3D, TVP23B, TXNIP, TXNRD1, UBN2, UGT1A1, UGT2B15, UGT2B17, UNG, USP1, USP14, USP49, VASH2, VHL, VPS41, WARS1, WDR47, WDR74, WFS1, WIPI1, WTAP, WWC1, XRCC2, XTBD1, YIF1B, YRDC, YTHDC1, ZBTB16, ZBTB20, ZBTB43, ZKSCAN1, ZMAT3, ZNF14, ZNF223, ZNF275, ZNF326, ZNF385B, ZNF394, ZNF430, ZNF483, ZNF486, ZNF503, ZNF549, ZNF557, ZNF577, ZNF626, ZNF652, ZNF669, ZNF682, ZNF69, ZNF738, ZNF786, ZNF789, ZNF93, ZSCAN10, ZYX
